Paper: PMC3890420
Source: Rummagene, which extracts columns of genes from supplementary tables. Genes are given as human symbols even where the study used another organism, and not in the table's order.

Column: pcbi.1003409.s001.xls-Supplemental-File1-PC1; pcbi.1003409.s001.xls-Supplemental-File1-PC2; pcbi.1003409.s001.xls-Supplemental-File1-PC3; pcbi.1003409.s001.xls-Supplemental-File1-PC4; pcbi.1003409.s001.xls-Supplemental-File1-PC5; and 5 more
Caption: = 520 and to those obtained from normal breast tissue (n = 61) (see **Dataset S1**)  Data.xls. This Microsoft Excel file contains gene expression values used and scoring coefficients for each of the top 10 principal components.(XLS)  Click here for additional data file
Genes (81): ARG1, B2M, CCL17, CCN4, CCR5, CCR6, CD14, CD163, CD2, CD247, CD274, CD28, CD3D, CD3E, CD3G, CD4, CD8A, CD8B, CPM, CTNNB1, CXCR3, EBI3, EOMES, ETV5, FAS, FASLG, FOXP3, GATA3, GZMB, HIF1A, HMGB1, ICAM1, IDO1, IFNA1, IFNA2, IFNG, IL10, IL12A, IL12B, IL12RB1, IL12RB2, IL17A, IL17F, IL18, IL18R1, IL1B, IL23A, IL4, IL5, IL6, ITGAL, ITGAM, ITGB2, JAK2, JUN, KLF4, KLRC1, KLRC2, KLRC3, KLRD1, LYVE1, MAP2K6, MAPK14, MAPK8, MKI67, MRC1, MYB, NOS2, PDCD1, PPARG, PRF1, PTPRC, RORA, RORC, STAB1, STAT4, TBX21, TGFB1, THY1, TIMP2, TYK2
